Source: Rummagene, which extracts columns of genes from supplementary tables. Genes are given as human symbols even where the study used another organism, and not in the table's order.

Genes (34): ACADVL, ATAD3A, ATAD3B, CLPX, CPS1, CPT1A, DBT, DDX28, DHX30, DNA2, DNAJA3, HADHA, HADHB, HSPA1A, HSPD1, IMMT, LONP1, LRPPRC, LRRC59, MTERF1, NDUFA9, NDUFS1, PHB1, PHB2, POLRMT, SHMT2, SLC25A5, SUPV3L1, TFB1M, TFB2M, TOP1MT, TUFM, VDAC1, VDAC2
Column: supp_gkr208_nar-00248-x-2011-File010.xls-nucleoid_genes_correlations-Gene_Name; supp_gkr208_TOP1MT_Supplementary_Spreadsheet_2.xls-nucleoid_genes_correlations-Gene_Name
Caption: Supplementary Data

Genes (54): ADCK5, ADGRB1, ARC, BOP1, COMMD5, CPSF1, CYP11B2, EEF1D, FBXL6, FOXH1, GFUS, GLI4, GML, GPT, GRINA, GSDMD, HSF1, JRK, KIFC2, LRRC24, LY6D, LYNX1, LYPD2, MROH1, MROH6, NRBP2, OPLAH, PARP10, PLEC, PTP4A3, PUF60, PYCR3, RECQL4, RHPN1, SCRIB, SHARPIN, SLC39A4, SLC52A2, SPATC1, THEM6, TONSL, TOP1MT, TSNARE1, ZC3H3, ZFP41, ZNF16, ZNF250, ZNF251, ZNF34, ZNF517, ZNF623, ZNF696, ZNF7, ZNF707
Column: supp_gkr208_TOP1MT_Supplementary_Spreadsheet_4.xls-input-Unnamed_2
Caption: Supplementary Data

Genes (14): ADGRB1, ARC, CYP11B2, GLI4, GML, JRK, LY6D, LYNX1, LYPD2, PTP4A3, THEM6, TSNARE1, ZFP41, ZNF696
Column: supp_gkr208_TOP1MT_Supplementary_Spreadsheet_4.xls-pTerminal-Unnamed_2
Caption: Supplementary Data

Genes (39): ADCK5, BOP1, COMMD5, CPSF1, EEF1D, FBXL6, FOXH1, GFUS, GPT, GRINA, GSDMD, HSF1, KIFC2, LRRC24, MROH1, MROH6, NRBP2, OPLAH, PARP10, PLEC, PUF60, PYCR3, RECQL4, RHPN1, SCRIB, SHARPIN, SLC39A4, SLC52A2, SPATC1, TONSL, ZC3H3, ZNF16, ZNF250, ZNF251, ZNF34, ZNF517, ZNF623, ZNF7, ZNF707
Column: supp_gkr208_TOP1MT_Supplementary_Spreadsheet_4.xls-qTerminal-Unnamed_2
Caption: Supplementary Data

Paper: PMC3159436
